Paper: PMC11322660
Gene lists read by software from the paper's tables and supplementary files (Rummagene). Names were converted to human gene symbols, whatever the organism studied; row order is not kept.

Column: 41598_2024_69796_MOESM1_ESM.xlsx-6-Unnamed_3
Genes (27): NRAS, CTNNB1, ERBB3, SMARCA4, SMARCC1, SMARCD3, AKT2, SMARCAL1, ARID1A, PIK3CA, FGFR2, TSC1, KMT2C, MAP2K1, ARID1B, SMARCA1, MTOR, ERBB2, KEAP1, TP53, SMARCA2, ARID4B, PTEN, AKT1, ARID5B, ATM, KRAS

Column: 41598_2024_69796_MOESM1_ESM.xlsx-11-Unnamed_1
Genes (120): MOB4, STIM1, RNF181, SERTAD4, COTL1, MYO1B, RAB3B, DOK4, ITGB1BP1, CUX1, RUNX2, CDC42, MARCKS, CPA2, SLC44A2, BPGM, CD47, KSR1, IRAG1, PRDM11, RFTN2, ACTR2, CWC27, HGFAC, CLIC5, TSC22D4, PEX14, TTLL5, IL6ST, LBH, LRRFIP1, CEP164, SRR, RMI2, RBBP6, LITAF, BBX, SYT13, THRAP3, PIP4K2A, ROR1, TSPAN18, RRM1, MAP3K1, HPS4, PTTG1IP, S100A7, SLC24A4, FGF1, DUSP2, AGT, ZEB2, GNB4, RPLP1, ARHGEF2, CDC5L, ABTB3, VASH1, HSD3B1, DENND5A, SLC16A7, HSPH1, CREB1, SLC29A3, KLF7, ARHGEF28, SRRD, YPEL5, SH3BP4, MSI2, KLF6, EMCN, TCF7L2, KAZN, FLI1, LHX1, MMAB, TANK, NUP210, FLT1, HOXC4, LAPTM5, CHCHD3, STK40, RGS12, TMEM63B, PGAP2, RSBN1, SLC30A5, ADTRP, MOCS1, FOXN3, PNOC, PDP1, PSME3IP1, ABCC2, BTG2, NAT9, ZNF395, WNT4, LCP1, PTK2, MTUS1, ETS1, ALPL, RPL39L, FOXI1, AAK1, LRCH1, NXN, ASCL2, ARMC9, PAN3, ANKS1A, TLE3, JAZF1, PREP, DSG2, CD82, PPIF

Column: 41598_2024_69796_MOESM1_ESM.xlsx-13-Unnamed_1
Genes (297): TPD52, SLC1A1, FRMD5, CITED2, KRTAP2-1, HS3ST3B1, EFCAB11, MYOZ2, POT1, TMEM17, LMO7, KCNJ13, CCDC198, CTNNB1, EPHA7, UACA, FERMT2, PHTF2, TLN2, RHOJ, ROR1, PICALM, PHACTR1, WNK2, RAB11A, ARHGAP29, TJP1, ANKRD10, GAP43, MAP4K4, HIVEP3, KCNE4, TMEM65, PTBP2, TTC1, IRF8, ZNF518B, ARHGAP5, RAP2A, MRPL44, GPR65, FAM114A2, PRKAG2, ZEB2, SCAF11, ZBTB44, ZNF148, RSU1, SEMA3C, FOXN3, DKK3, TTLL5, NEBL, PAWR, TMEM161B, MED13L, ATP6V0E1, VPS53, RHOBTB3, NABP1, PDP1, ALCAM, APLP2, ATP11A, XPC, TMPO, ALPL, AFF3, MGME1, KLF3, QKI, RAB28, KLF6, CAMTA1, NFE2L3, TMEM40, RAPGEF4, CYRIA, MBNL2, EXT1, ATP13A3, PDE4DIP, SNX29, METTL9, AKIRIN1, RAPGEF2, DCP2, FBXW11, CDV3, MAF, PAG1, TWIST1, CDIP1, CCNY, ADAMTS9, HSP90B1, VAMP3, RAB21, INSIG1, GADD45A, MBNL1, ETNK1, FGD6, RPLP1, RNGTT, ARL14, PAQR7, RFC3, ARID3B, HPS1, DUSP1, MAPK8, SLC26A7, OXR1, F3, DOCK5, NRF1, ASIC2, LDLRAD3, ZCWPW2, TXLNB, PEX14, PRPF18, NRXN3, TPD52L1, COBLL1, CD96, MITF, GNAI1, CDH2, TRIM32, GRHL1, B4GALNT3, NEDD1, EPCAM, TLE3, AJAP1, DAG1, TPM1, CDH6, MSH6, CLN8, RYBP, ISX, ARHGEF28, CSNK1G3, NFRKB, GALM, YWHAZ, RUNX3, PDCD4, RAB17, PTP4A2, EFR3A, JCAD, CAPZA3, BANP, CPEB4, OPA1, LRATD2, SULF1, TM4SF18, COX6A1, SP3, LIMS1, SLC25A37, MYO10, WDR48, DLC1, PPARGC1A, UNC5D, CWC27, NHSL1, AK5, PCDH9, CLTRN, RIMS1, KLF7, RFTN2, SLC44A3, PPFIBP2, CXCL14, ANKH, HSPB3, FANCA, BBX, ST13, CDK6, KICS2, BHLHE41, PCDH17, PLCG2, NOG, GNPNAT1, SIDT2, RHEB, RNF130, RAB11FIP1, GCC2, CLIC4, GHITM, CHD2, DNAJB6, GNAS, MAN2A1, CMPK2, GUCY1A2, TGOLN2, RAC1, UTRN, TMEM132C, DLG1, SUCNR1, SEMA6A, CDH18, CYP1B1, MTSS1, NIN, ACAA1, UBL3, ACLY, RIMKLB, GRAMD2B, ARFGAP3, MMADHC, NR2F2, TIAM2, LIN7A, WWP2, DIO2, WDSUB1, CFDP1, EIF4E3, NPEPL1, BASP1, TMX1, SLC15A4, WASHC4, NICN1, WDR1, GPR37, DHCR7, ARHGAP44, BCL2L11, SLC8A1, JAK1, PDE6G, PSME3IP1, RYK, DNAJC15, HDAC9, SUPT7L, NR2C1, BRD1, RPS24, TRIB1, INHBB, HIBADH, MSRB3, MVK, PREP, PDGFC, TNFAIP3, ARHGDIB, CCDC90B, UBE2F, CUX1, NRXN1, ERP27, EFNB2, LRP12, ITPK1, FZD1, SENP2, TMEM63B, C3orf52, YWHAQ, IFIT5, EZR, USP47, PAFAH1B2, RPS16, CAPZA2, DOCK3, CTNNA1, SLC22A5, MSI2, SLC45A4, FRMD4A, DLX4, SHROOM3, SAMD9, STARD4, IRS2, MAP1LC3B, TPCN2, HPSE2

Column: 41598_2024_69796_MOESM1_ESM.xlsx-16-Supplementary_Table_16_Gene_list_of_EMT_pathway
Genes (117): MGP, LOXL1, THY1, COL8A2, RHOB, COL16A1, DCN, GLIPR1, SERPINE1, LAMA2, TAGLN, COL3A1, MYLK, COL12A1, TNC, THBS1, FZD8, PTHLH, VIM, HTRA1, CDH6, IL6, BGN, FBLN2, ABI3BP, ITGB3, EMP3, PCOLCE2, CXCL1, FGF2, LRRC15, CDH2, GPC1, LAMC2, IGFBP4, ANPEP, PRSS2, GREM1, PRRX1, TGFB1, MFAP5, CDH11, FSTL3, DST, FBN2, PCOLCE, LAMA3, RGS4, CXCL8, BMP1, MMP1, POSTN, TIMP3, ACTA2, CCN1, CRLF1, LOX, TPM2, SPOCK1, COL1A1, IL32, ENO2, FN1, PMP22, PTX3, ADAM12, NT5E, COL1A2, COL5A2, THBS2, DPYSL3, COL6A2, GADD45B, CALD1, SLIT3, FAP, PDGFRB, IGFBP2, COMP, COL11A1, GAS1, LAMA1, FMOD, MMP2, PLAUR, SFRP4, OXTR, ELN, FBLN5, TNFAIP3, INHBA, COL5A1, TNFRSF11B, MXRA5, SERPINE2, SGCD, MYL9, CXCL6, CXCL12, MATN2, MSX1, GEM, ECM2, FBLN1, COL4A2, NNMT, SCG2, DKK1, CCN2, MMP3, LUM, FBN1, SFRP1, VCAM1, LRP1, PVR, SLIT2

Column: 41598_2024_69796_MOESM1_ESM.xlsx-18-Supplementary_Table_18_Gene_list_of_Immunoreactive_pathway
Genes (57): IFIT1, IFI44L, IFIT2, PLA2G4A, TNFAIP3, CCL2, PSMB9, CXCL9, TNFAIP6, HLA-DMA, IFI27, CD69, HLA-DRB1, PARP14, HLA-DQA1, WARS1, GPR18, IFI44, SOD2, APOL6, BST2, CD74, CD38, ARID5B, CXCL10, CXCL11, IL6, EIF4E3, C1S, LY6E, GZMA, FGL2, GBP4, EPSTI1, CFB, STAT3, PDE4B, CFH, SAMHD1, STAT1, SLAMF7, TXNIP, VCAM1, IL7, SECTM1, CASP1, RAPGEF6, PTGS2, TNFSF10, RSAD2, IRF1, HLA-G, CIITA, CCL5, SSPN, KLRK1, CD86
